Paper: PMC7493752
Gene lists read by software from the paper's tables and supplementary files (Rummagene). Names were converted to human gene symbols, whatever the organism studied; row order is not kept.

Column: fonc-10-01770.nxml--Gene
Caption: the cluster. Finally, 13 genes were identified as the hub genes (Figure 5 and **Table 2**)  List of the 13 hub genesCASRBDKRB1MMP9MSLNCOL1A1NMUKNG1MCHR1MFI2GNG4BDKRB2SAA1PMCH
Genes (13): SAA1, COL1A1, MELTF, MCHR1, MMP9, PMCH, CASR, KNG1, GNG4, BDKRB2, BDKRB1, MSLN, NMU
